Gene lists read by software from the paper's tables and supplementary files (Rummagene). Names were converted to human gene symbols, whatever the organism studied; row order is not kept.

Genes (17): AHNAK, ALDH3A2, ASAH1, C3, COL4A2, DMD, DYSF, FYCO1, GSN, HSPG2, LAMA2, LAMC1, NRAP, SPTAN1, SPTB, UNC45B, XIRP2
Column: v1.xml-Table_1-Gene_name

Paper: PMC5323275
